Paper: PMC6662592
Source: Rummagene, which extracts columns of genes from supplementary tables. Genes are given as human symbols even where the study used another organism, and not in the table's order.

Column: fgene-10-00623.nxml--Basal_like
Caption: choose λ1 ranging from 0.01 to 0.1 and λ2 ranging from 0.001 to 0.01. **Table 2**  Top 30 nodes with the highest degree in four breast cancer subtypesBMP4IGF1IFNGFASRPS6KB2TP53PRKACBBAMBITHBS1BMP2TNFPRKAR2BTNFRSF10BBMPR1BBMP7ACVR1CIL1R1BCL2PIK3R1ID4APAF1BIRC3PITX2MYCPIK3CDPMAIP1DCNAKT1INHBBFASLG
Genes (30): BIRC3, DCN, TNF, BCL2, CCNB3, TP53, RPS6KB2, BAMBI, BMP5, AKT3, INHBB, IFNG, IGF1, BMP2, PITX2, TGFB2, PIK3CD, MYC, ID4, PIK3CG, BMP7, FAS, BMP6, INHBA, LEFTY1, THBS1, PRKACB, LEFTY2, CDKN2B, BMP4

Column: fgene-10-00623.nxml--HER2_enriched
Genes (30): TP53, AKT1, MYC, PRKACB, GADD45A, SERPINB5, RPS6KB1, THBS1, LEFTY1, SMAD9, BMP7, BMP2, IGF1, BCL2, FAS, DCN, INHBA, TGFB2, ACVR1C, RPS6KB2, BMP4, PIK3CG, ID4, IFNG, BAMBI, TNF, CDKN2A, BMPR1B, BIRC3, INHBB

Column: fgene-10-00623.nxml--Luminal_A
Genes (30): TP53, FAS, FST, ID4, PRKACB, AKT3, AKT1, PIK3R5, APAF1, BAMBI, LEFTY1, PIK3R1, BIRC3, PRKAR2B, BMP4, IGF1, BMP2, INHBB, IFNG, PIK3R3, TGFB2, ACVR1C, INHBA, PIK3CG, RPS6KB2, THBS1, BCL2, RPS6KB1, TNF, BMPR1B

Column: fgene-10-00623.nxml--Luminal_B
Genes (30): TP53, TNFRSF10B, PRKAR2B, PRKACB, INHBB, BAMBI, PIK3R1, FAS, PITX2, BMP4, BMP2, PMAIP1, BIRC3, PIK3CD, THBS1, BMP7, ID4, BMPR1B, TNF, AKT1, FASLG, IL1R1, RPS6KB2, IFNG, MYC, IGF1, DCN, BCL2, APAF1, ACVR1C
